Paper: PMC11499385
Source: Rummagene, which extracts columns of genes from supplementary tables. Genes are given as human symbols even where the study used another organism, and not in the table's order.

Column: BSR-2024-0623_supp.pdf-0-Gene
Genes (8): BSCL2 FITM2 GAPDH GPAT2 LPIN1 LPIN2 PLIN1 PPARG
